Gene lists read by software from the paper's tables and supplementary files (Rummagene). Names were converted to human gene symbols, whatever the organism studied; row order is not kept.

Genes (7): CD44 CSGALNACT1 CSGALNACT2 ICAM1 MMP2 NGF TIMP1
Column: fphar-11-575043.nxml--Gene
Caption: The expression of genes (**Table 1**)  Gene primer sequences for qPCRCD44ICAM1HMMR/RHAMMCSGALNACT1CSGALNACT2MMP2COX1-PTGS1TJP1/ZO1NGFTIMP1

Paper: PMC7775665
